Paper: PMC12273613
Gene lists read by software from the paper's tables and supplementary files (Rummagene). Names were converted to human gene symbols, whatever the organism studied; row order is not kept.

Column: MDS-40-1433-s003.xlsx-S3_length_pathogenic_catolog-Unnamed_4
Genes (43): HOXA13, CACNA1A, ATXN1, CSTB, TCF4, ATXN10, SOX3, MARCHF6, STARD7, FXN, ATXN2, GLS, ATXN3, ARX, HOXD13, FGF14, FOXL2, GIPC1, PHOX2B, AR, HTT, NOP56, PABPN1, RAPGEF2, ATN1, SAMD12, JPH3, YEATS2, AFF2, EIF4A3, PPP2R2B, C9orf72, TNRC6A, LRP12, RFC1, RUNX2, TBP, DMPK, FMR1, ZIC2, CNBP, BEAN1, ATXN7

Column: MDS-40-1433-s003.xlsx-S3_length_pathogenic_catolog-Unnamed_5
Genes (34): DMPK, RUNX2, ARX, PHOX2B, ATXN10, TNRC6A, DLG3, CSTB, ATN1, FXN, AFF2, TBP, FOXL2, PPP2R2B, PABPN1, HTT, TWNK, JPH3, GLS, NOP56, MARCHF6, ATXN1, AR, ATXN7, TCF4, C9orf72, CNBP, EIF4A3, RFC1, ZIC2, ATXN3, YEATS2, SAMD12, CACNA1A
